Paper: PMC10733451
Source: Rummagene, which extracts columns of genes from supplementary tables. Genes are given as human symbols even where the study used another organism, and not in the table's order.

Column: fimmu-14-1267550.nxml--Gene
Caption: Express 2.0 software (Applied Biosystems) or ProbeFinder online software (Roche) and are available in **Table 2**  List of primer sequences used in RT-PCRp16p21p53COX-1COX-2GALLHGFIDO1UFTSG-6IL-1βIL-6IL-8IL-10TNF-αCC1-2TGM2ARG1GAPDH
Genes (10): ARG1, GAPDH, HGF, IDO1, IL10, IL6, PTGS2, TCEAL1, TGM2, TNFAIP6
